Paper: PMC10870039 (part 2 of 7)
Gene lists read by software from the paper's tables and supplementary files (Rummagene). Names were converted to human gene symbols, whatever the organism studied; row order is not kept.

Column: ADVS-11-2307554-s007.xlsx-Table_4-Unnamed_3
Genes (1012): CDC42EP1 ICOSLG FAM216A CDC6 CYRIA ECHDC3 PRB3 VWA8 SCLT1 SNRPG CACYBP MRTO4 XRCC2 BLMH ACSL4 MKI67 MAP2K3 TFDP1 EGFL8 ITIH4 GALNT15 CCDC183 SERBP1 BCAT2 RNF152 GRB10 TMPO DSCC1 THOC7 HSPD1 SORBS3 DDI2 NOL8 RPSA CORO2A NCAPH CSE1L ADCY3 ACSBG1 GSDMB ASCL1 DNAJC25-GNG10 MYH4 STEAP1 CENPN GOLGA7B NFATC3 CRNKL1 EBNA1BP2 CLEC2D CHAF1A DNAJC25 DUSP7 RDH13 TAF9B SOX12 PCSK9 ING1 MYCN CDT1 PIPOX SSB RPS6KB1 FGG MCC SLC6A11 PHETA1 RPS26 SLC67A1 LIPG CXXC4 PACSIN3 SNRPD1 TUBE1 RPS25 GHR RMND1 AHSA1 RBM38 SMC4 ISOC1 PACC1 PHF10 DIS3L PLEKHG6 TRIM14 RBM3 PER1 PYGO1 MLKL PRMT3 MCM2 EEF1D ATXN7L1 ORM2 ATAD3A MED30 AASS RUNX1 IL1RN SACS UTP14A FOXN4 MSI1 RCBTB2 TKT MCM10 PRKAR2A GPAM MANEA EPO PKDCC TLNRD1 CENPK CPN2 NASP DDX18 GNL3 SKIC8 SLC25A43 RPL7A HEATR1 BID ACSL1 UGT2A2 PES1 AK4 RPS23 SLC2A2 NACA OPA1 SLC25A21 TTK TBC1D31 PLGRKT ALDH1B1 HMGB2 RRP9 DDX10 PRELID3A CYP51A1 SUV39H1 ID4 FEN1 PABPC4 NAP1L1 MMAB SLC19A1 PDAP1 ZBED3 TUBB8B TAFA4 APEH HNRNPC VANGL1 DDC SLC2A4RG PDE4A SOAT2 KCTD15 ANXA6 DGAT2 MBD2 CYC1 EIF4A1 SKP2 REEP6 NAT10 TRMT61B GINS4 BAIAP2 MEIS1 MTHFD1L UGT2B11 THOP1 SULT2A1 RAP1GDS1 GAL CCNB2 NANP PINX1 NT5DC2 ADISSP RBM17 TMEM268 FAM149A PDCD11 SLC1A5 GATA3 BIRC5 GLO1 ATAD3B POLD3 TMEM98 KNG1 PDCD7 PET117 CLN6 RPL26 CHAF1B RFC5 CENPA KCNE3 CDK2 C1QBP LRP11 SEM1 CYP2S1 HMGA2 HASPIN FASTKD5 HSPH1 ANXA9 INTS8 KIF15 ICAM3 FKBP4 EIF2A TATDN2 TEDC1 PRKAB1 NAA20 TCF3 KIF18B ENAH EFHD1 PSMG1 TRNAU1AP SPSB4 SACK1D TRMT61A CMTM7 IL18R1 MCM7 LRWD1 CDC20 NAE1 BUB1 ACAD11 NVL NEK4 CPOX MEF2B TDO2 HAUS7 NIN PSRC1 RAD51 DMD ANKRD34B LTV1 TMEM97 TIPE3 SAE1 INSIG1 CCDC86 RBM8A UBE2C NCAPD3 MTREX AKNA ADGRG5 MRPL3 PITPNC1 KIZ TRNP1 GPR160 SRSF2 ORM1 CYCS ST3GAL1 MCM4 ADM2 NARS2 CTSH ITIH2 SMARCC1 PTPN18 HOXA10 NKAIN1 IGSF3 RPF2 NSG1 IDH1 HSPE1 ESPN ITPKA STUM TMEM18 TIMM21 GINS2 PDLIM2 TOP2A SNTA1 SLC6A4 ZFTA EPHA1 DNAJC9 SGK1 SLBP FPGT-TNNI3K QRICH2 SLC10A4 CENPI MAP4K4 WDR43 CHRNA5 CCNF RIN3 CEP85 PPIH CCNE1 KNSTRN PMP22 EXOSC8 PTMA POLR1E FANCB C2orf69 NUSAP1 KIF23 ELP4 CYP4F12 MSH6 SEMA6A REEP1 ZC3H12D URI1 MAOB EIF4H ANO4 PRTG GEMIN4 MTRFR TRMT11 AFG2B SLC6A6 UNC5B FGA MTFR2 SHE PRKX SMAD6 CBX2 PPA2 C8B BHMT LPAR3 SLC35G1 GNB4 SPAG5 RPL11 PUS1 SHMT2 STOX2 C18orf21 RPS27L WDR5 MAGOHB IFRD2 PODXL2 ADH6 FAH LRP8 CIBAR1 FGFRL1 CEP68 FADS1 UCHL5 TTC4 SP5 MTUS1 KIAA1143 ORC1 FAM20C GCFC2 DHRS4L2 CHST13 NGEF TCF7 H2AX ACOX2 RNF138 SLC5A6 IPO5 C5 AS3MT TPCN1 UHRF1 RRM1 DBF4 OSBP2 RRS1 CCT5 TSKU LBX1 NUP37 PABPC1 CPLX1 SLC38A3 SRSF4 ADK NXPH4 PFAS RBM28 JMJD7-PLA2G4B TRAF5 FARP2 DHFR AKT1 HSP90AA1 NCAPG E4F1 ALMS1 RAPGEFL1 PTTG1 TMEM52 RTN4RL1 NUP210 METTL4 ATP23 RPS16 TCERG1 RFC4 CENPU GLYCTK FAF1 RFXAP CEP78 PPARGC1B CD160 HECW1 OAF HPR TUBGCP5 CHEK2 PTCD3 SIMC1 STIMATE MAD2L1 PARP1 FBL SORD LSM8 TTL TMEM158 NBEA FAIM MRPS15 ADGRA3 JPT1 NOPCHAP1 CDC25C TFAP4 PUS7 RASSF5 GUCY1A2 RRP1B ARSL DDN TBCD SLC22A3 ASS1 MT1X MYBBP1A PHKA2 TATDN1 AGMAT HAUS2 NUCLEOLIN EZH2 HMGN1 ROBO2 CDX2 MT1M CMSS1 PHF14 KYAT3 SULT1E1 CLUH LY6G5B CEP55 ZNG1E LGI2 MT1F F13B CASP6 NSMAF PPIF MAP2K2 EXOSC5 ZNF598 MMP15 KHK ALPI SCGN FGB RPL7 PCGF6 LDHA KAT2A TNFSF10 POLR3G CHAC2 HOXA13 ATAD5 SLC16A6 PIK3C2G SELENOO SLC22A7 SMN1 MFHAS1 UAP1 SLC25A29 ST3GAL4 ZCCHC2 KIF4A CLNS1A NOP16 CDC25A RSL24D1 DIMT1 DLGAP5 FIRRM ASF1B GNAZ ECE1 OSR1 USP36 LPIN1 AUNIP RBP2 SCARA3 ABCB6 NAMPT IMPDH1 POP7 HMGA1 CCNB1 PNPT1 CENPE CDK4 ARG1 NEIL3 DKC1 CWF19L1 MT1A ACY3 EPPK1 CDCA5 IMPDH2 F3 TMEM117 RGN IGFBP4 RFLNB STRIP2 KIF20B PLK1 HACD2 MED26 RPL23 KLF15 AATF POLR2J3 TOP2B FRAT2 PCOLCE2 ADGRD1 RNPS1 RPL21 NUF2 FDPS HMMR XPNPEP2 PHF7 HADH CHEK1 FANCA GJA1 FN3K FUBP3 LHX1 CISH POLR3K FAM107B URB1 FADS2 FBXO5 SMC1A RBBP6 NECAB2 PFDN6 DEXI CD68 PRTFDC1 SNRNP25 MAPK4 ZWINT CCDC59 WDR36 TNFRSF10D UBE2I GNPNAT1 PMM2 CTXND1 NOP14 TPST2 PXMP2 CENPV DLK1 EBP SNRPB FAM20A IDI1 ELOF1 PPP1R1A ZW10 HRC TCEA3 HGH1 ERCC6L KIF2C NPIPA2 CACHD1 AURKA PMF1-BGLAP POLA1 NOC3L KIF20A MSMO1 CHKA PTGES3 KPNA2 ARID5A PRR5 TRA2B CENPP E2F7 UBAC1 CTNND2 CDC45 NMT1 SLC16A9 MCMBP SNRPF CDCA8 FTL NUP85 LRPPRC HNRNPM LRRC3 HMGN2 LTB4R HACL1 TENT4A CDCA2 RABGGTB RILPL1 MELK PAH SLIT2 IFRD1 OXER1 WIPF1 NEK2 NCAPD2 TCHP SRM NLGN2 MLXIPL PSIP1 ARHGAP11A MT1G STEAP3 FAM222A SPTSSA AURKB SKA1 FGD1 FAM153A GAMT FARSB IDH2 KHSRP RPL27A AP1M2 RPL24 HSPA14 F12 CCL16 PFKL CPSF4 PBK PPA1 KANK4 CAMK1 RCC1 PUM3 MYC DCUN1D5 CERS4 EIF3M CCT6A THBS4 HSP90AB1 SIX2 SMC6 MT1E AGXT2 HPF1 MPDZ CDC20B FABP5 MXD3 COPRS GAR1 SPDL1 GDF7 PCNA DCPS POLR1G MND1 TUBA1B OCA2 CCDC138 KIF21B DDIAS SLC45A4 S1PR1 SMN2 RPL17 ODC1 UNG CARS2 FH PDCD5 LMO4 PIN4 MRPL23 RPAP2 MAFB NRG1 ILF3 TCP1 NANS SRXN1 EYA3 PCLAF CCNA2 MSANTD2 NOP56 SHANK3 TEAD3 CLSPN SDF2L1 TCOF1 HS3ST3B1 LDLRAD4 TIMP3 USP16 RPUSD1 PTPN2 HSD11B2 PRDM1 TICRR PRPF19 PANX2 ZNF618 ACAT2 PLA2G4B PLK4 WDR3 DNAJC2 TPI1 DNMT3B KIF11 FAM162B OGA DAO PAQR9 CKAP5 WDR12 OTC ZG16 TIMM44 LAS1L SKA3 SMARCD3 TBC1D12 DKK1 AKR1D1 ZNF511 NSA2 UBE2S TPRKB SARDH ATR SLC25A1 CHSY1 BRIX1 HP MT2A ATP2A1 SAMHD1 RRP12 PAK1IP1 EXO1 AFF3 LRFN1 CDCA4 RDX WEE1 PKMYT1 SLC27A2 ADA SLC17A9 BFSP1 DEK BOP1 SLX9 TOMM40 HNRNPD SLC1A1 RAD51AP1 WDR75 STX2 NEK6 MIX23 DNPEP SRGAP2C ILKAP HNRNPAB EIF4G2 MSH2 FAXC MOCOS RHBG PCCA MTA1 PDK1 TTLL12 URB2 NME4 TAF1D SKIDA1 TFDP2 LSM6 FBRSL1 DNAJA4 GABPB1 EMX1 NOL6 UCHL3 ASB9 DNA2 SYT2 CDCA7 EIF3J NAB2 PPP1R14A MAGOH RPP40 INTS10 ZNF138 MRPL39 HMGB1 IGF2 FOLH1 CLDN2 DZIP1 GNG4 RSKR TLCD3A MCRIP1 LMNB1 PLEKHO1 SMAGP AUTS2 EIF5 NOL4 NPM1 GJB2 POLR3H CYP27A1 PTGDR2 TICAM2 DPYD ACSM2B EVL HJURP ADM5 CCNE2 YARS1 ARHGAP19 PPP2R3C VARS1 MYB KEL DHX37 TROAP CARS1 SFXN2 HIBADH NUP188 UTP20 ACTR5 NUP107 NIFK EDIL3 NOLC1 GYG2 HMGB3 CARM1 ADSL TERT LONP1 PIP4K2B PXYLP1 EIF3B PPID DACT2 RBIS PNN PA2G4 GOLGA6L9 GPD1L RPL14 RRP1 GUCA1B PAQR4 PRELID1 MKNK2 RAB11FIP3 ALYREF LRIG3 ADCY9 AKAP1 CTU2 PAX5 DGKK RRM2 LGALS2 CCNJ QTRT1 XPO4 AFF2 CYP2C9 EXOSC3 ABCF2 PLG NDUFAF2 MYBL2 PTPMT1 ITPRIPL1 C1orf21 COMTD1 NUP54 SLC16A10 CSPG5 VWCE SMO VRK1 MBP SPC25 CA12 SAPCD2 KCTD8 BCL2L12 TOMM5 ADH4 PXDC1 KLF2 CYTH3 ASGR1 SCD RBFA GINS1 EEF1B2 CDCA3 RBL1 FAM111B TERB2 NUDT5 MEX3D RANBP1 ACD PFKFB4 TFEC ONECUT1 TIPIN SLC47A1 TCF7L1 VASH2 GGCT SAP30 RAD54L DHCR7 E2F8 IARS1 HOXC8 LEF1 UCK2 DDX21 RSL1D1 MAP3K21 NUP35 TMEM200A COL18A1 PAICS LSM7 GLUD1

Column: ADVS-11-2307554-s007.xlsx-Table_4-Unnamed_4
Genes (1693): HEPH STOML1 GEM ZNF524 ATP1B2 SCNN1A C7 RGL1 CYP4F11 AQP6 UPK3B LPCAT3 CBLN3 UBE2Q2 RIMKLA KLHL41 APBB1 TRIM7 MGAM FANCC DUSP19 KRT24 ZSWIM2 EFNA1 GPRC5B CCDC191 SULF2 CDKL2 ABCA10 MAFA ADCY4 TPGS1 IFI6 PLPP1 RNF32 GYS2 GPAT3 CYP4V2 CC2D2A SYTL4 BRICD5 KLLN SYT1 BCL6 MEAK7 HOXC6 TSC22D4 SECTM1 PLCD1 POLD4 KLHL3 CDR2L NEURL1 ADGRF1 CMYA5 HEG1 GRIP2 RYR2 BCAS1 SP9 GDAP1 FAAH ALS2CL PROCA1 MYEF2 ACBD5 SYNE4 GARIN1A FBXO2 CFAP70 ZBTB4 TM4SF4 SERPINA3 FBLN5 BRINP3 B3GNT5 GFI1 CPLANE1 TNFRSF8 HLA-B LRRK2 BCL2L14 BDH1 AVPR1B EHF MAP3K7CL HLA-E LPIN3 NXPH3 KL ABCA4 ZSCAN16 PCDHA5 GUCY2C AQP3 BCL3 WHRN ZNF114 MVP SLC43A1 MXD4 TP53INP2 FZD2 GBP4 PON1 KLHL24 KDF1 ITGA5 XKR9 ADAMTS13 TTC9 SNX16 TBC1D8 PRICKLE2 SLC45A3 PLCXD3 H1-3 FIBIN PCDH18 GFRA1 SLC22A9 BTBD8 ZNF652 MBOAT1 SCAND3 PNRC1 KCTD7 ZNF230 EPHX1 ABHD2 KCNK10 CCSER1 PZP HSPA1L ENO3 C1orf210 BMPR2 GREB1L TLE6 SORT1 PCDHGC5 DTX3 NPPB CD109 S100P KIAA1614 TNFRSF10C CAPN12 RNF122 PRR15L ZNF436 FRY CASKIN2 TTLL3 TCP11L2 ANGPTL1 PARP10 ACP5 NKX6-1 PALM3 ARHGAP22 DPP4 IRAK2 SH3BP5 SOBP KRT15 BORCS6 SGMS2 NEDD9 HOXC12 SOWAHA CLEC2B TMEM217 CDS1 SLC4A11 AGAP2 CACNA1B CPM PIGR ABCA3 MST1R TRAF3IP2 TTLL7 COBLL1 PRKN LRFN3 ERP27 GALNT3 CCDC198 TSC22D3 HPGD CNTN1 H2BC26 APOA5 LIPC H3C8 VTN SUN3 HR NRP1 PRDM11 SQOR RNF213 PTPRM UBD SEC61A2 STARD4 APOL2 CTSS TMCC3 H4C8 BTG1 DDO C8B ASPA SCIN MYO18B ANKRD40CL PLPPR2 IL1RAPL1 C1S HSD11B1L BRD10 PGC PDK2 BCL10 FYB2 DYDC2 H2AC13 GDNF ZBTB46 C2 PWWP3B SPTLC3 CRB3 TMEM94 SYTL2 WASHC3 PCDHB15 SLC3A1 DENND6B NPY VEGFA MED12L PRRG3 IRF2BPL TMOD2 DNAH12 MRO SLC16A12 DNASE2 PINK1 ECM2 CAB39L TMPRSS9 COL3A1 GABRG1 DEPP1 UCN3 FBP1 SLC4A5 SLCO2B1 NR1I2 RBM24 ZXDB AKAP3 LSP1 ANKRD34A KRTAP19-5 NAT2 TRPC1 F11 LYRM9 TMEM63C PIGM PKHD1 THNSL2 PARP3 TLR6 MBNL2 CARMIL1 ALDOB LHX4 C17orf107 MYCL TCTA SCN8A H3-7 HMOX1 ACTMAP CA5B SCN9A SRGAP3 TFF2 GHR ZFYVE1 CPE AFM CEBPD PDE7B FOXJ1 SEMA3E SRCIN1 TRIM29 IQSEC2 DENND2D BRSK1 NBR1 GLRB C1orf74 NYAP1 PDE11A NATD1 TRIM73 KIF13A RAB26 DEAF1 HID1 SH3TC2 MAB21L1 DAAM2 C19orf12 LTBP4 PDGFRB PEX12 GDA SERPING1 ZNF280A ATRNL1 KLF5 KCNE2 CCNG2 CCT6B CACNA2D4 APOBEC3F MYOM1 SLC24A1 PARP6 NOX3 C4BPA LIG4 GATM IMPG2 H2AC25 SMARCA2 DPY19L2 ZNF517 CNNM1 RSPH4A NUGGC C9orf152 PTX3 MMP19 DNAAF9 SAT1 DNM1 MR1 SULT1A2 HTRA1 ATP1B1 DMBT1 SERPINA7 PDE4B DNAH7 RECK MUC1 NEK11 AGPAT4 FLNC RORA DAPK2 COL1A2 DNER PLPPR5 ESPNL EYS LDHD COL5A3 IL10RB ABCC11 GUCA2A BMAL1 VNN1 ITPR2 PILRA APLP1 CFHR2 ME3 DOCK6 HSPA2 C1R ATAD3C DPF3 QSOX1 COL7A1 GDPGP1 KLC4 NMRK1 TSPAN31 MTMR3 PRAME IL18BP ACAP1 ZNF550 DDR1 TMEM150B MGAT4D SLC34A1 ZNF512 PCDH10 PELI2 RNF186 USP43 HCLS1 GABRB1 IL2RG GLP2R SHROOM1 ATOSB TRPV2 CDKL5 TMEM121B ZFHX2 ATG9B ALDH1A2 CEACAM19 FCHSD1 HAS2 TLCD2 AFDN SLC17A3 ARHGAP31 ZNF165 ADAT3 ZNF224 PCYT1B BSPRY ZNF573 CCN6 ZMYND12 ACADS SMIM11 HSFX1 ING4 AQP7 RUSC2 FAM131C MYLK4 SLC23A3 IL11RA ADCY1 MSL3 PPP1R13L JAZF1 ENPP4 SEMA4G ABCA5 QPCT PARD6A IFIT2 ARL15 PLPPR1 HSD3B7 NR1H4 PTCH1 FMO4 P2RY11 OCLN DNAJC6 LUM CSTA HLA-DMA TRDN PLEKHG1 DNAH3 ABCB5 MMP28 BDNF BATF HAO1 PRRT2 DBP FAM8A1 CD300LF SHFL TNFAIP3 CARD6 ARHGAP18 TXNIP SCG3 TG VWA5B2 PPP1R9A DHRS7 SLC12A5 EPYC NARF CYLD CSN1S1 PRKG2 SMIM43 ZNF836 CREBRF TBX15 PPP1R3F DAAM1 DUSP10 AGBL2 TFF3 CX3CL1 CDC42EP2 PLEKHB1 GRID2 TSPAN7 TYRP1 PLK5 DACH1 ENTPD8 FAM43B LRP10 JAKMIP3 MAN2B2 GRAMD1C OTOP3 C11orf71 TLR1 CUBN RAB15 MTMR11 CTH ISM1 SELL PDE1A SCAMP5 HMGCS2 ADAMTS5 MYBPC3 PPFIBP2 TREH TM7SF3 SLC34A3 CPED1 DUSP1 FOXD4L6 CD7 FAM187A ERVW-1 ADAMTS20 TMEM38A TEX14 SLC17A4 ERBB4 MAT1A HAPLN4 MBD5 SPARC ZFP36 CTSF SPATA6L VMAC CPEB4 FSTL5 CASKIN1 FOS PICK1 PSD2 NPAS2 SETBP1 ADCK2 ZFHX3 CHGB TLCD4-RWDD3 NR0B2 GPT PIWIL2 RHPN1 SLCO1B1 RORB FCGBP TMOD1 ATP8A1 OTOGL IL9 VNN2 YPEL2 SUSD6 HOXC5 ZNF467 YPEL5 CXCL16 HDAC5 SLC41A2 GFY F8A3 MGLL ADH1B CREG1 GCKR DISP1 ZNF462 GPC5 TRERF1 ITGB8 RNPC3 TAP1 LYPD1 ABAT WSCD1 SLC7A10 PAK3 C4A CHPF2 BKGD TRPV4 RRAD ESRP1 RDH10 CDKN1C ZNF415 ERICH5 DHRS3 TSPAN10 FILIP1 ZNF385A SMIM14 NOS3 TLL1 CA11 L3MBTL1 NPAS1 B3GNT7 SERPINB1 SNCA RAB17 C3 BBS5 TRIM62 SPINT1 PTPRE TLE4 NCALD TOGARAM1 APBA1 FAM13A MYO5C APOLD1 PKLR SARM1 NIPSNAP3B DNAI3 ATL1 ADH1C SH3BP2 PFKFB2 CLDN19 CADM4 ZBED8 ATXN7L2 GPR156 SGCB CFB CUL9 RALYL SGK2 PLPP2 TMEM176B TGFBR3 C8G PCDHB10 SMIM10L2B CALCR TDRD7 AMY2B FAXDC2 TSPAN8 HHAT FAT4 CNGA1 FRZB PLGLB2 ZNF630 AKR1B10 ALB MARCHF9 H4C9 CRIM1 RETREG1 PCDHGA11 PI16 PLSCR4 COQ10B CES3 DNAH6 SUGP2 FOXD4L4 PLGLB1 CEACAM1 PCDHB7 FOXG1 FNDC10 SPTSSB CFAP20DC TNNC1 INPP5J PLEKHG4 STC1 RANBP3L CCL15 TCN2 ZNF181 FHIP1A CCRL2 AZGP1 AVIL RYR3 BEST3 RELL2 SLC10A5 TIMP4 H2AC6 KMT2C ESRRG GATAD2B RIGI TAOK3 TCF24 IFITM3 FMO5 CYP3A4 SERINC2 N4BP2L1 RNF8 NCMAP VCAM1 IFI27L2 FBLIM1 PRKAR2B SH3YL1 IL1RAPL2 ENPP6 RASGRP3 BCO2 HSD17B14 CYSTM1 DHRS2 SPATA31H1 ABCC6 TESC PCDHGA8 CASR KDM5B RCOR2 HS3ST1 SPINK1 GASK1B IL15 GNRH1 DDX60L SVOPL MAP2 KLB PCDHGA9 GABRB3 UBA7 AKR1C3 SRPX GSTO2 RXFP4 ETNPPL CYB5D2 BLNK ZSWIM9 ITGA7 PEBP1 ZNF350 GINS3 TEAD2 MCMDC2 TMEM102 SLC51B MEI4 HDIP1 HBP1 B3GNT9 CHML TNFRSF11B PRR15 VILL TCEAL1 SLC4A3 FAM161B TRIM44 CYP2C9 STK26 MARVELD3 UBE2L6 ACER2 EIF2S3B NPR1 ADRA2C CRACR2B NHLRC1 CYP27B1 PTGES3L ZMYND15 AMACR TNFRSF14 PNPLA3 ENHO CSMD3 ZMIZ2 TSHZ2 ART3 FGF1 PCDHGA3 ODAM ADGRF3 MFRP ZNF772 IL17RB NPFFR2 PLPP6 GRHL2 VSIR EPHX4 ZDHHC11 HIVEP3 SH2D5 SCHIP1 LITAF ANGPTL4 DNASE1L3 AFTPH NR2E1 SMLR1 SLC34A2 CATSPERG CLK1 TINAGL1 ZFYVE28 COL11A2 MINDY1 PLOD2 ATP6V1G2 FUT2 TPBG C2orf15 RND1 MTMR7 ATRN SERPIND1 SLC17A8 NFATC4 MS4A4E PKHD1L1 GCOM1 ADCY10 ITGB3 CD59 LRRC56 PDCD4 TBC1D3L GPR119 DMRTA2 SERPINI1 FAM229A PNPLA6 YPEL3 GCNA JMY TESK2 MROH6 FUCA1 ANO9 EDNRB BTNL8 SMOC1 CLTRN TAPT1 KCNMB3 IFFO2 NPDC1 DAB2IP DGKH ACSF2 DAO FFAR4 LDHB HPX TMEM45A ITGA3 LIMD1 UNC5CL PLA1A PTPRQ LNX1 ABCA6 SLC7A7 ZNF529 PLXNA2 MAGI2 DBNDD2 AKR1B15 ERN2 RNF144B KLHL1 SRPX2 ANO3 TSSK6 OXLD1 PLCH1 ROM1 DNAH8 HHLA1 IRF9 MYRFL BCAM DRC1 RCAN2 PLEKHS1 RNF208 GLTPD2 SLC17A5 C1orf116 CREG2 ZNF112 ADAMTS19 DYNLT2 ITPR3 C19orf18 NIPAL3 SLAIN1 DNAJC28 CD36 S100A4 CEMIP2 MFSD6 DUOX2 EFCAB12 SLC6A14 RAB40B IYD UNC93A HPN MMP14 ART4 FMO1 RABGEF1 CDH17 CYP3A7 DYNC2I1 ZNF222 PCDHGB6 ISG15 TJP3 NPC2 MAML2 CCDC136 MAPK13 H4C14 PHLPP1 TMEM140 FAM47E SLC40A1 TPM2 SCPEP1 C18orf32 HSD3B1 COL9A1 ZNF626 FRMPD1 TFAP2E CAMTA2 PHEX TNS2 ADAMTS6 REC8 FOXD4 F5 CDC50B KAT2B SPMIP2 ERICH3 NBPF14 CHRNA1 C1orf216 ERAP2 SYT14 MAPK8IP2 LRRN1 BAZ2B SYP OLFML1 S100A1 KPNA7 GMPR SFT2D3 NBPF12 ARHGEF28 DSTYK SEPTIN4 UGT2B4 ANKRD36B B3GAT2 EPS8L2 TMEM229B GC ARSA SYNC AADAC TRIM31 ZNF385B PCDHGA1 BMPR1B BNIP3L MTURN PDGFRA DZANK1 SCML1 DRAM1 ENTREP1 APOH SPATA6 H3C6 LRRC31 MATN2 RALGPS1 LAX1 H4C16 FOSB TATDN3 SLC12A3 NID2 SIRT4 TM4SF20 MAST3 SALL4 REXO5 BICDL1 CYP26B1 TMEM8B SLC22A16 C4BPB APC2 PTPRB TP53INP1 ABCA12 ERMARD SLC6A12 COL6A3 TMT1A CC2D1A TMEM139 MOB3C STAT6 GJB7 NLRC5 LRP2 PODN WNT5B MAP3K9 MLLT11 KIAA0319L A2M ARHGAP15 SLC25A18 ANKRD24 YBX2 KRT222 TRIM2 SPHK1 LIMA1 SPHK2 SEMA7A MISP3 IPMK SYT11 TSPAN1 ACOT12 VN1R1 AGO4 BIRC3 TAB3 SAMD9L DOCK5 ENPP3 TOM1L2 HIPK3 ENPP5 TNK1 ZNF319 HSF5 PLEK2 NPIPA3 CKMT1B S100A13 ALDH3A1 ALPK3 HOXC13 TMEM45B INSIG2 DOCK8 ITIH3 PLCL1 OLFM3 CAPN3 LGALS3BP AGTR2 CD14 CASZ1 ITM2B SPATA16 PDE9A PARM1 MASP1 GSTM3 SPMIP1 WWTR1 DCC TMEM150C MAF SULT1E1 THSD7A CNGB3 NAPEPLD DNAH10 KCTD18 LYST IL1R2 GPNMB ZSWIM4 H4C12 MAGEC2 MCF2L PRSS12 EVPL NDST4 SLPI PPP4R4 TRIM23 H2BC18 SERPINC1 SSH3 ELOVL7 CYP4F3 TMEM200B ADH1A ZNF419 SLC17A2 LHFPL5 ALDH8A1 SATB1 GDPD5 FYCO1 RNF103 MED18 SERPINA10 EFHB CFHR4 S100A16 JUNB IL1RN TFR2 TBX2 OASL CCDC9B CHRD PCDHB12 SPATA18 CFI KLKB1 FAM229B TMEM86B GOLGA6D COL11A1 SOWAHB TDRP THPO CAPS2 TRPM1 CYFIP2 AKAP6 CFHR5 F2R BANK1 AQP10 FOXD4L5 HJV TBC1D9 SERPINF2 CDC42BPG GRB7 NEURL3 PSMB8 GAL3ST1 LGALS8 IFI44L FHOD1 EPOR DYSF NEURL2 ALOX15B LHX9 ELF3 PPP1R36 DOP1B ZNF461 TMEM59L H3C14 DUOXA2 ZNF490 H2BC5 RAMP1 CALCOCO1 BSCL2 NDRG1 GPC4 PPP2R2B TMEM176A OVGP1 ARG2 SHOC1 GPX2 TBC1D2 GRK4 ATP2B4 MYBPC1 MAGIX GRIA2 LMTK3 CASQ1 GALNT5 LOC728743 SUSD5 LRRC57 PARP14 GPR37 LAMB2 GDF9 IL22RA1 POPDC2 PPM1E DNASE1 ABCC2 SLC30A4 ZNF580 GIPR CROT FCRLA PHLDB1 ACBD4 ACP3 APOL6 LIPH ARHGAP8 SLC15A2 TFAP2B VPS13C NOTCH2NLA FNIP1 PARP9 GALNT4 ZNF821 SAA4 NBPF10 UGT2A3 NFKBIZ ZNF18 ABCA13 PNPLA2 NAT14 ARHGEF5 ZBTB44 GABARAPL1 SP100 TNN SEPSECS H3C10 PLAAT2 PRRX1 MACIR SOD3 RASSF6 STK36 BBS12 SUSD4 PALMD H2AC7 RUNDC3B CATSPERB CNTFR H2BC9 SCARF1 VSIG10 DGKA GLP1R CPA2 DHX32 FZD9 TLR3 NIPAL1 ZNF500 HMCN2 RERGL SLC25A48 MAGEA9B MID2 NFIX ACKR2 ENAM CAST ZNF862 EGFR PLIN2 IFT140 ASPNAT SYNPO SNX29 C9orf43 CPT1B FGD4 KISS1R CYP3A5 ZNF547 LRRK1 HOOK2 OSBP2 NPIPA7 HEPACAM2 TRANK1 GPR176 MAB21L2 NUDT18 STX1B SPMIP4 HECW2 PLCL2 KNG1 FAN1 MXD1 TRPM4 TMEM253 TRPV3 SRGN GRIK2 HRG DENND2C OR8G5 SERPINA5 BHLHE41 TRIM54 TM6SF2 KIF5A TENT5C PCDHGA12 UNC13C HCFC2 PLAC1 TTC23 PCDHGB4 ZNF726 APOL1 LAMP3 ZNF488 FUT3 G6PC1 RNF212B SLC8B1 EEIG1 MAGEC1 B4GALNT4 MOB3B TTC22 HTR1B SLC25A35 ANXA10 PIGV TRIM50 SCARA5 FOXD4L1 PLEKHH2 MAGEB6 REP15 FRMD4A ZNF671 MAPRE3 MUC13 VWF TMEM198 CLUL1 FGL1 PPP1R21 C11orf52 COLGALT2 IQANK1 DLG4 NOXA1 PPP2R5B TNFSF10 PROX1 AGFG2 DSE SLC38A4 SULT1B1 PHF11 LEKR1 CMTM1 SLC48A1 CIDEB AP4E1 FRMD1 RAB36 DKK3 KCNN3 SPSB3 MARCHF2 DNAH2 NEB PHYHIPL NEGR1 CCDC80 SEC16B B4GALNT2 SAMD9 SLC2A12 GADD45A ZNF713 CLEC7A MATCAP2 CCDC159 ELOVL4 MYO16 F2RL2 SH2D6 NUPR1 APBB3 LETM2 CSF3R ZPLD1 HSD17B2 PCDHA4 GDPD3 MYZAP SAMD10 TMCO4 FAT3 UGT2B7 NNT SUMF1 GPER1 LRRC7 CNTNAP4 BDH2 DNAAF3 CDCP1 C6 C6orf132 MISP SLC38A11 VEPH1 ZGLP1 H3C2 AOPEP IFIH1 SYNGAP1 PATJ PCDHGC4 ACADL PIK3IP1 STK32A NPNT SLC26A5 ZMYND8 CYSRT1 ITIH1 FNDC4 AMIGO2 TFPI2 LMNTD2 RTP4 POLM COL4A4 NDP PTPRJ MAN1C1 ZNF219 H2BC7 SLC16A5 TMEM145 GRB14 PLPPR4 STAT2 NBEAL1 TSPAN33 CD200R1 AKR1B1 IL11 VWA5A THBS3 ANK2 TLE2 CAPS OBSL1 PLA2G4C PRAF2 COXFA4L3 GCNT2 PPARGC1A PITPNM2 LAMC2 PTPRH MGAM2 TRAM1L1 CCR3 VAV1 EGF CYP3A7-CYP3A51P SLC22A31 H2AC11 HABP2 TM4SF18 VAMP2 ZSCAN21 AIF1 NYNRIN MDGA1 PCDHGA7 FBXO32 DCN ACYP2 PHGR1 TRIM38 CYP2B6 CPT1A CP CFAP43 RNASE10 CHST15 SIM1 GFOD2 SEZ6L2 TMTC1 HERC3 SDCBP2 FRMD3 TRPM6 SLC52A3 ZNF564 RUNX2 PRKAB2 DDIT4L NDRG4 MBL2 CDH16 PLAAT4 MYO15B GPR137B EGR1 PRRG4 HLA-C NPM2 FAM47E-STBD1 VWA7 HIVEP2 ZNF572 C2orf92 MICALL1 S100A6 ZNF284 SCN2A PERP SYT7 ARG1 PLAU MAB21L4 PRODH2 ZEB2 BMF ATOSA PLAG1 HSPB8 MAP3K12 WNT9B FOXO4 NR4A3 PRDM6 FGF17 CAPN2 NELL2 PCSK4 H4C5 SLC7A8 HECA RAPGEF4 AK9 TGM2 H2BC21 NICN1 TMPRSS12 PBXIP1 CADM2 RGS9BP OR2B6 MRGPRF UPB1 ARMCX1 MAMDC2 ARFRP1 FBXO44 OR9G1 DNAH11 GBP3 IRS2 ZDHHC4 FAM171B ZBTB38 CNBD2 CDKN1A XPNPEP2 TBC1D1 CLIP4 DCT FRMD8 DOK3 CFHR1 SEMA3G ZBTB48 NPR2 HSF2BP CERS2 TMEM129 LEAP2 CLK4 IRF6 ZCWPW1 MFGE8 KIF3C H2BC8 RND2 USH2A S100A2 IL1R1 ZNF69 CDK19 C9 SPRY3 OTUD1 KATNAL2 CPEB3 ANK1 GMIP TMEM151A PCDHB11 BBOX1 CNR1 ZNF528 CARF PHLDB3 PPL TNXB CCDC102B RGL3 S100A14 BTLA NCBP2L TSPYL2 PRG4 PPP1R3C H1-0 SLC46A3 ULBP2 GNA14 ZSCAN2 LRRC66 PARD6B GSAP ARMCX2 EDAR COL14A1 ITGB4 SULT1A3 F2RL1 SPON2 RAPGEF3 COQ8A ARHGAP32 COL21A1 MANBA IFI35 GBP2 PLLP RSBN1 TNS1

Column: ADVS-11-2307554-s007.xlsx-Table_4-Unnamed_5
Genes (1696): NPDC1 IFITM3 ATP1B2 WNT5B SLC45A3 SLC51B C1S PWWP3B H1-0 FAM47E CFHR5 DNAH12 TRIM50 PCDHB12 POLD4 CYP26B1 AZGP1 RALGPS1 HABP2 RAPGEF3 TLE6 IRAK2 IL1RN C11orf71 PLEKHG4 ITPR3 TPGS1 BTLA PLGLB1 VMAC APBB3 SAMD9 BCL6 KIAA0319L PHGR1 APOBEC3F FOXD4 ATXN7L2 GADD45A OXLD1 MFSD6 UGT2B4 TJP3 SVOPL SLC40A1 CDK19 TM4SF20 CSF3R IFFO2 FNDC4 SH3YL1 H4C9 DNASE1 ATRNL1 USP43 SERPINF2 BRSK1 NPR2 MISP3 TM7SF3 TP53INP1 PCDHB15 ADCK2 DLG4 CTH ANO3 CNGB3 H2AC6 SLCO1B1 SERPINA10 TMEM198 SRGAP3 RASGRP3 ZNF713 DUSP19 FRMD8 HEG1 LNX1 FGL1 LMNTD2 EFHB ATOSB BNIP3L FUCA1 PPP1R36 TRERF1 MBL2 WSCD1 BMAL1 AMACR TNFRSF11B UBA7 MYO18A LAMP3 TMEM176A LRRC31 TTC9 DZANK1 SECTM1 EPHX4 FFAR4 KCTD18 ART3 ANXA10 NAT2 MGLL GSTO2 L3MBTL1 FAAH PRG4 TNFRSF8 SNCA DGKA ZXDB ZBED8 ERVW-1 KLF5 BANK1 ENAM H4C12 FYB2 GDPGP1 EEIG1 LHFPL5 ANGPTL4 ZNF772 BCAM SLC6A12 PLAC1 DHRS2 GPR176 CX3CL1 H2AC7 CHST15 ZNF528 FRMD1 NR1H4 TFAP2E OVGP1 C3 RNF122 AADAC CDKN1C ZNF219 ALDH1A2 TDRD7 SPON2 RANBP3L VWA7 NIPAL3 PCDHB10 ZNF280A ITGA7 TLCD4-RWDD3 TSC22D3 SPARC VTN NR1I2 TNXB TNFRSF10C SPTLC3 H3-7 ITIH1 PLAAT4 NKX6-1 MYRFL C1orf74 LUM FZD9 PLGLB2 SPATA6L AKR1C3 TPBG PTCH1 PPP2R5B PLEKHB1 GABRB1 GLP1R SPHK2 RASSF6 C1orf116 MTMR3 FIBIN AGFG2 ARG2 GPC4 ALS2CL GLRB GATM SLC52A3 RNF208 SLAIN1 OBSL1 NPR1 AKAP6 TSC22D4 MYBPC1 DNER FBLIM1 PCDHGB4 TMEM121B SH3BP2 C8G DNAJC6 RECK SMIM14 CBLN3 TMEM63C PPP1R3C PCDHGA9 HSF5 PCYT1B ENTREP1 UPK3B CKMT1B CPEB3 TLR1 CIDEB HJV RABGEF1 MGAM RCAN2 CLTRN HERC3 CDH17 ZNF284 CPEB4 HTR1B SLC22A16 S100A14 SP9 HIPK3 ALOX15B BTNL8 PCDHA5 AGBL2 ZNF862 OASL EPHX1 VN1R1 CYP3A7 C19orf18 ZNF112 PIGM NBEAL1 SEMA4G H2BC5 RNF144B RAB26 MAF MAP3K9 SIRT4 FOS DYSF DUOX2 SLC25A48 SEC16B ING4 BDH1 SGMS2 TBX2 BDH2 ACKR2 LMTK3 ADRA2C TAP1 CD36 H2BC26 FAM161B FUT2 NCALD ARHGAP32 CYSRT1 THBS3 SAT1 STAT2 ERAP2 H2AC11 PIK3IP1 SLC34A1 ZEB2 MAB21L4 EVPL MXD4 YPEL3 FAM187A ULBP2 CYP27B1 RIGI WNT9B NCMAP DBNDD2 NFKBIZ PPP2R2B PRAF2 S100P ABHD2 HEPACAM2 AQP3 CDCP1 FBP1 LDHB AQP6 WHRN GPR119 RUNX2 TMPRSS9 CASKIN2 SH3BP5 EGR1 MTMR11 PLCXD3 RYR3 DRC1 CYP4F11 FAT3 SPSB3 SH2D5 ERBB4 GRAMD1C NEURL2 PCDHGC4 ERP27 TNN LRRC66 HSD17B14 NUGGC VEPH1 TOM1L2 DMRTA2 RGS9BP H2AC18 F8A3 ZBTB44 CEMIP2 TNFAIP3 APOL1 LRRN1 SSH3 TESC FAM47E-STBD1 GUCA2A SMIM43 S100A6 TGFBR3 MARVELD3 F2R DSTYK TNNC1 PITPNM2 DTX3 LITAF RNF186 GDAP1 HMCN2 TRIM38 VAV1 DOCK5 NPIPA3 ARHGEF5 IL18BP ATP2B4 PARD6B H4C8 ADCY4 CDH16 PELI2 SPMIP2 ARMCX2 DNAAF9 PCDHGA7 CFHR1 EYS FGF17 PFKFB2 GDPD3 SPMIP4 EPYC CARMIL1 KRT222 MOB3B PON1 UGT2A3 ZSWIM9 CA11 MLLT11 CEACAM1 RGL1 PILRA GATAD2B ACSF2 PNPLA3 MICALL1 REC8 ENTPD8 ASPA GDA AGPAT4 FAM8A1 SLC46A3 CASQ1 PPARGC1A KLC4 STX1B NARF CLEC2B S100A2 ACBD4 VSIR INPP5J PSMB8 WWTR1 SPATA16 SAMD9L AP4E1 FAM131C CASKIN1 HIVEP2 INSIG2 TNS2 BKGD TBC1D1 FAM229A CCDC9B H2BC9 FCHSD1 NR4A3 MAPRE3 TAOK3 A2M ARSA APBA1 DNAH6 ZNF114 ADH1B IFI27L2 ZMYND12 PARM1 GREB1L DCN HHAT GDF9 TMEM145 SLCO2B1 AKAP3 FHIP1A ZNF385B MMP14 GPRC5B TBC1D3L HCLS1 UNC13C DNASE2 NBPF10 GCNA IMPG2 SLC7A7 C4BPA FGD4 TMEM59L GNRH1 CYFIP2 SYT7 PLAAT2 CD7 PKHD1L1 CADM2 ZSWIM2 PRKN SPATA6 UCN3 THSD7A ZMYND8 H2AC13 SFT2D3 EGF TESK2 PLPP6 PRRG3 TM4SF18 PLA1A OTUD1 POPDC2 FAM43B PSD2 HAS2 HOOK2 CPE PCDHGA12 CC2D1A CFI ANKRD24 IPMK PTPRM NBPF14 TEAD2 VSIG10 IRF6 FOXD4L4 HSD3B1 TIMP4 SEMA3G TSPAN31 LGALS8 CREBRF CDKL5 TINAGL1 ESRRG DCC MYEF2 MAGEC1 HLA-E ZNF517 CDC42EP2 H3C6 FCGBP AGAP2 CNTFR PEBP1 AFDN DNAH8 DDO PAK6 SULT1B1 IL1RAPL2 SLC17A3 SLC34A2 MYO5C RORA ANO9 TFF3 MAGEC2 ENPP3 ZNF461 SEPTIN4 CHGB CTSF DHRS3 C6orf132 TSPAN8 GOLGA6D PARP3 PERP TEX14 LRP2 CLUL1 RCOR2 KL TRIM73 DCT MATCAP2 PLOD2 HRG KDF1 TMEM229B DDR1 MACIR SAMD10 BATF SEMA7A SPRY3 SOWAHA CPLANE1 MMP19 C1orf210 AGTR2 KLHL1 F5 POLM COL3A1 IQANK1 IRF2BPL ECM2 P2RY11 MEAK7 RNF103 LAX1 ARHGAP22 SHOC1 PLSCR4 LAMC2 ZNF224 ZNF580 ZNF529 PIGV HIVEP3 SLC12A5 PRICKLE2 DBP PCDHGA11 QSOX1 SLC10A5 FGF1 TMEM217 PPFIBP2 DEPP1 CAPN12 ACP5 C2 MST1R GFRA1 PCDHGA8 BRD10 PLPPR1 GALNT4 TMEM45A PCDHGA3 UNC93A ESRP1 MBOAT1 GDNF RBM24 MINDY1 NEURL1 FRMD3 TBC1D8 TSPYL2 CYP3A7-CYP3A51P SGCB DNAH2 MAP2 PLPPR4 NBR1 C17orf107 IFT140 DAAM1 SYP GCOM1 ERICH5 NR0B2 C9 CAPS HMOX1 B3GNT9 DYNC2I1 IFIH1 ACADL RUNDC3B PIGR MAML2 ZNF319 ATG9B PTX3 CLK1 LRRC7 STK26 GBP3 CEBPD TMEM129 C1orf216 REXO5 ZPLD1 DMBT1 MFGE8 SMIM11 CREG1 SCARF1 PTPRE PTGES3L MR1 MAN1C1 CD59 ARFRP1 RGL3 ETNPPL CYP3A4 CDKN1A SNX29 SCIN F2RL2 ZSWIM4 ZSCAN16 SLC41A2 GRID2 NATD1 ZDHHC11 MAT1A NOTCH2NLA FMO5 PCDHB11 TMOD1 SCN2A LIMD1 NYAP1 TMEM38A SCAMP5 GFOD2 DPY19L2 TXNIP JAKMIP3 ANKRD34A CNBD2 FAM13A IL2RG ANK2 BCL2L14 ZMIZ2 LRRC57 RNF212B TRPC1 LRRK2 TLR3 H1-3 HECW2 PODN TLE2 ARHGEF28 RTP4 FBXO32 TRIM54 DDX60L ACAP1 ZGLP1 TFR2 LEKR1 ZNF18 ZNF222 BTBD8 SERINC2 CFHR2 FLNC AIF1 PROX1 PCDH10 STOML1 PLK5 SERPINA5 PLCD1 GHR C18orf32 PARP9 NPAS2 COL11A2 ARHGAP8 PAK3 KCNE2 PLPP1 ACOT12 TAB3 GRHL2 RUSC2 PLCL2 CSTA CFAP70 PHLDB3 H4C16 NPFFR2 PLEKHG1 HOXC6 MMP28 TMEM253 OR9G1 STARD4 PLAG1 UNC5CL TSHZ2 STC1 PROCA1 PLPPR5 FYCO1 GPC5 PRRT2 CAST MSL3 CACNA2D4 TMEM176B VWA5B2 FAN1 PPP1R13L BCL10 CEACAM19 ACYP2 CLDN19 ITM2B CFB RAB17 CCR3 FAM171B TMEM102 MID2 SRPX2 APLP1 RALYL KIF5A SARM1 BEST3 TMEM94 GABRG1 ACER2 FZD2 SOBP ALDOB PI16 DENND6B UBD DENND2D EPOR MBD5 SERPINB1 MAB21L1 OR8G5 CC2D2A NIPAL1 SULT1A2 SLC26A5 PRODH2 TMEM86B OTOGL MATN2 RAPGEF4 MYOM1 COQ10B PHEX SCG3 TMT1A SCPEP1 DUSP10 N4BP2L1 GJB7 FILIP1 NPPB ZSCAN21 SP100 CYB5D2 ZNF467 TFAP2B EDAR BORCS6 RORB CLIP4 GMIP SLC25A35 KRT24 ABCC11 ATP1B1 SLC4A5 KMT2C AQP10 IQSEC2 DUOXA2 TRIM31 GPR137B TSPAN7 TYRP1 JMY MTURN BDNF HOXC12 IFIT2 CCRL2 SLC8B1 ZNF573 SLC16A5 MAST3 SOD3 GPR156 ZNF436 MED12L C4A GDPD5 ZNF419 KCNK10 H4C14 C8B ZNF564 QPCT CUBN ACBD5 AVIL ABCA4 RNF32 COL9A1 ODAM GFY MS4A4E SPATA31H1 SULT1E1 AGO4 CYP2B6 MCF2L NEURL3 CDC42BPG ZNF726 ZNF550 SH2D6 TM6SF2 DSE TPM2 TRAM1L1 ADAMTS19 KIAA1614 BMPR2 RHPN1 ATL1 LHX4 NDRG4 GRIA2 CFAP20DC PRDM11 LRFN3 TMEM140 CD300LF TSSK6 ADAMTS6 PBXIP1 RRAD COL1A2 SGK2 NHLRC1 CAPN2 MROH6 NPAS1 NUPR1 SPATA18 PKLR YPEL2 GUCY2C EFNA1 SYNGAP1 PHYHIPL F11 SPTSSB MED18 CMYA5 OLFM3 COL4A4 IL9 MASP1 CCDC136 SCAND3 COL6A3 PARD6A TG PEX12 SETBP1 ADCY1 CAPN3 VCAM1 HCFC2 GPAT3 KLKB1 APOL6 RYR2 PCDH18 GPR37 MUC13 SMIM10L2B RNF8 SUMF1 MISP LRRK1 SPINT1 ABCA5 IL1RAPL1 TMEM151A MUC1 SYNC CYP4F3 HLA-C MVP DAAM2 TMEM8B HOXC13 TNFSF10 DHX32 CDS1 SIM1 FBXO2 RAB15 DRAM1 HSFX1 PICK1 PLPPR2 SUSD6 TNS1 TATDN3 FOXD4L6 ABCA10 ZNF230 APOL2 TENT5C DPP4 MYLK4 ZNF821 ERICH3 DOK3 SYNE4 PCDHB7 HAO1 FMO1 SEC61A2 VWA5A RSBN1 ZCWPW1 CUL9 RND1 GLTPD2 RETREG1 PPP4R4 SELL ACP3 FNIP1 TMEM45B ATAD3C PLEKHS1 DNAH11 COL5A3 CPED1 FRMD4A CCDC102B HPN ALPK3 CADM4 C2orf92 ZBTB48 ZNF490 PRAME NNT MANBA ABCB5 C1R SRPX TM4SF4 FBLN5 MYO15B CMTM1 PCDHGA1 PRSS12 RELL2 SCN9A DNAI3 AK9 BICDL1 SNX16 CERS2 IRF9 ZFP36 KDM5B PNPLA6 TNK1 IFI44L PARP14 SYT14 SLC4A11 S100A4 OLFML1 TP53INP2 NPY TCTA ZMYND15 SORT1 LEAP2 NCBP2L KLHL41 NELL2 PRRG4 NPC2 CNGA1 SEPSECS ADAMTS5 HEPH PARP10 SYT11 SAA4 ATP8A1 ZNF165 BCL3 COLGALT2 SLC15A2 SMOC1 MXD1 ITGA5 CROT B4GALNT4 CATSPERG DNM1 LPCAT3 ISM1 PLEK2 DAPK2 ABCA3 CCSER1 SLC17A2 HLA-B RDH10 NDRG1 CCDC198 ZNF572 ZFHX3 DYNLT2 LIPC C9orf152 PTPRB ATP6V1G2 PGC XPNPEP2 HMGCS2 GARIN1A TTC23 OCLN HOXC5 GPNMB PRKAB2 S100A1 B3GAT2 MYZAP SHFL IL15 PRKAR2B FNDC10 SLC12A3 NEGR1 PPP1R3F IL10RB MAP3K7CL RERGL STK32A CA5B BSCL2 MYBPC3 CD109 SH3TC2 H2BC21 MYO16 PDGFRA ELOVL4 H3C2 JAZF1 KISS1R UBE2L6 APOLD1 YPEL5 MAP3K12 PLIN2 LETM2 GBP2 C7 CAB39L FAT4 COL21A1 ZBTB38 ITPR2 GLP2R ZFYVE28 KATNAL2 USH2A LYRM9 NPIPA7 TREH LTBP4 IYD SCARA5 FSTL5 C2orf15 COBLL1 LGALS3BP CLK4 STK36 CASZ1 ZFHX2 CNR1 CP ARHGAP15 ADAMTS13 PNRC1 HSD17B2 GABRB3 MOB3C VPS13C LDHD ELF3 MAB21L2 DAB2IP GALNT5 ITGB8 ABCC2 BRINP3 UPB1 ACTMAP ZDHHC4 CASR AFM SLC43A1 NDP TRPV2 VILL AFTPH MBNL2 TMC6 PTPRJ PCDHA4 RAB36 NOX3 AKR1B15 SLPI NFIX TCF24 HHLA1 TDRP CFHR4 HTRA1 VAMP2 CAPS2 TRIM2 HSF2BP PRRX1 PDK2 TOGARAM1 ZNF462 PIWIL2 BHLHE41 HPGD FCRLA ATRN TRPM4 CREG2 SPHK1 SYTL2 ZNF630 HPX MAPK8IP2 ANKRD36B GPT HDAC5 APOH JUNB RNF213 NPM2 TMCC3 PZP TRIM62 PKHD1 VWF ZNF488 KCNMB3 CNTN1 PALMD DEAF1 NMRK1 PPP1R21 NID2 ZBTB4 NRP1 H3C8 ASPNAT SLC2A12 KCNN3 LRP10 GALNT3 MFRP ZNF547 NEDD9 ABAT ABCA12 H2AC25 AVPR1B ATOSA SMLR1 NFATC4 SCML1 TMOD2 TGM2 APC2 SCN8A CRIM1 SLC23A3 TLCD2 FRY OTOP3 TMPRSS12 H4C5 GMPR TRANK1 PLA2G4C SULT1A3 KRTAP19-5 PATJ REP15 IL1R2 PRDM6 YBX2 MCMDC2 PDE7B IL22RA1 DISP1 MAGEA9B HSD11B1L GPER1 TRPV4 PCDHGB6 ADGRF1 CHML KLLN SLC6A14 MYCL SYT1 PINK1 BTG1 BBS5 SLC3A1 FRMPD1 TMEM139 IFI6 CACNA1B GSTM3 PHLDB1 OSBP2 NAT14 NEB TBC1D2 SERPINI1 DOCK6 CCDC191 G6PC1 SCNN1A PHLPP1 NUDT18 SYNPO AMIGO2 H3C10 PNPLA2 CXCL16 IFI35 SERPINC1 ENPP4 DPF3 CALCOCO1 SLC30A4 CES3 SUGP2 ME3 ADGRF3 PCDHGC5 HECA C6 SLC38A4 SLC16A12 SLC4A3 SERPINA7 FOXJ1 SLC17A5 BLNK COL7A1 GABARAPL1 HS3ST1 TSPAN10 S100A13 SQOR SHROOM1 BBOX1 MTMR7 RNASE10 NEK11 ALDH3A1 BAZ2B HSPA2 CALCR ZNF626 PLCH1 FOXG1 ZNF836 TRIM29 WASHC3 CRACR2B SLC38A11 EPS8L2 ACADS UGT2B7 ABCC6 GRB7 ANGPTL1 SRGN CPM NLRC5 GASK1B FHOD1 CDR2L NR2E1 C9orf43 RIMKLA ABCA6 PALM3 GRIK2 SLC7A10 RAMP1 ISG15 TMTC1 RSPH4A FRZB OR2B6 ARMCX1 XKR9 NIPSNAP3B CDC50B ZNF524 NDST4 STAT6 DHRS7 PLXNA2 TTLL3 GFI1 ANKRD40CL C4BPB DNAH10 C11orf52 SERPING1 DOCK8 NBPF12 TCN2 ZSCAN2 LPIN3 PRR15 IL17RB AOPEP NOS3 CSMD3 TTC22 ENPP6 THNSL2 ESPNL ZNF652 KCTD7 ZNF500 CYP2C9 PLEKHH2 TAPT1 BIRC3 PDPK1 CCT6B CTAGE4 CYLD PDE9A TLR6 RAB40B MAMDC2 F2RL1 EIF2S3B GCKR FBXO44 FAXDC2 ZNF385A ERMARD B3GNT5 ARG1 GRK4 TMEM150C ENPP5 KNG1 LRRC56 CCL15 GC MEI4 AQP7 ALDH8A1 IL11RA MRGPRF ITGB3 SLC25A18 ITIH3 MAGI2 CCDC80 AKR1B10 GRB14 CDKL2 TSPAN33 PPP1R9A ADCY10 COQ8A CLEC7A BCAS1 LYST COL11A1 FOXD4L5 PPM1E PLPP2 ZFYVE1 CPT1A TRIM7 PDE1A SOWAHB NPNT LHX9 TRIM44 ITGB4 PDE4B PTPRQ GBP4 GCNT2 TMEM150B SEZ6L2 LIMA1 PDGFRB PRR15L SUSD4 TRAF3IP2 SMARCA2 HBP1 CYP4V2 KRT15 FOXD4L1 ARL15 GEM SATB1 GYS2 LIG4 NOXA1 SEMA3E ADAT3 RND2 SLC34A3 H2BC18 TFF2 DUSP1 GRIP2 CYP3A5 HID1 SLC22A31 ARHGAP18 SCHIP1 SLC17A8 KIF13A CPA2 TRPM6 EFCAB12 CATSPERB EGFR DNAH7 CPT1B PHF11 MGAT4D UBE2Q2 SLC17A4 CAMTA2 PLCL1 TBX15 ARHGAP31 ART4 CCDC159 TCP11L2 ANK1 VEGFA TMEM200B KLHL24 CD14 AMY2B CNNM1 H3C14 LIPH SUN3 PDCD4 FANCC BBS12 BSPRY ENO3 ADH1C HSPA1L CYSTM1 BMF CFAP43 PDE11A SLC48A1 MRO SLC24A1 COL14A1 CNTNAP4 SERPINA3 SYTL4 SALL4 EDNRB NXPH3 FOXO4 TRPV3 IL11 DNASE1L3 KLHL3 ZNF671 GPX2 DYDC2 SPINK1 ADH1A DKK3 CTSS ADAMTS20 ITGA3 TFPI2 ALB DAO HSD3B7 FUT3 APOA5 ROM1 TRPM1 BMPR1B ELOVL7 FAM229B MAFA ZNF350 DACH1 NYNRIN TTLL7 CARD6 KIF3C SPMIP1 TRDN LAMB2 TMCO4 MAGEB6 COXFA4L3 PCSK4 PPL PARP6 BRICD5 ABCA13 ZNF512 CCN6 MGAM2 DOP1B ZNF69 IRS2 NAPEPLD ERN2 AKR1B1 SLC22A9 CHRD SLC7A8 DNAJC28 B3GNT7 TCEAL1 TLE4 VNN2 SRCIN1 HSPB8 HR C19orf12 RXFP4 TRIM23 MAPK13 CHPF2 H2AC19 MDGA1 DNAH3 ENHO SULF2 PTPRH PLLP ZNF181 GAL3ST1 CHRNA1 SERPIND1 KPNA7 VNN1 GIPR TNFRSF14 DDIT4L TLL1 CCNG2 FOSB GINS3 APBB1 S100A16 ZBTB46 KLB HAPLN4 EHF CARF PLAU KAT2B GSAP CD200R1 ZNF415 B4GALNT2 BCO2 MAGIX LSP1 MYO18B CSN1S1 TBC1D9 TSPAN1 LYPD1 FMO4 NICN1 RNPC3 IL1R1 SDCBP2 DENND2C HLA-DMA DNAAF3 AHRR PRKG2 MAN2B2 GNA14 HDIP1 DGKH CRB3 SUSD5 THPO
